Paper: PMC8616896 (part 2 of 2)
Source: Rummagene, which extracts columns of genes from supplementary tables. Genes are given as human symbols even where the study used another organism, and not in the table's order.

Column: 41598_2021_2343_MOESM4_ESM.xlsx-Virus-PLDA2
Caption: five etiological test groups, 357 of which were uniquely identified after overlapping (Supplemental file **4**)  Supplementary Information 4
Genes (64): ABCF1, AKAP11, ANKRD11, ANXA1, ARID1B, BPIFB1, C3, C7, CCDC69, CHI3L1, CXCL8, DNMT1, DOCK8, EEF1A1, FCMR, FSCN1, GAPDH, HMGB2, HNRNPU, HP, IFI27, IFI44, IFI6, IFITM3, IGLL1, ILF2, ISG15, JCHAIN, JMJD1C, KRT13, KRT17, KRT4, KRT5, KRT6A, KRT7, LIPF, LPO, MALL, MARF1, MT-ND5, MX1, NR2C2, NUPR1, OTUD4, RIGI, RPL21, RPS3A, RPS6, RPS7, S100A8, S100A9, SDC1, SIGLEC5, SLC38A1, SOD2, SUPT5H, TAP1, TMBIM6, TMEM245, UBA7, VCP, VDAC2, ZG16B, ZKSCAN8

Column: 41598_2021_2343_MOESM4_ESM.xlsx-Virus-PAM
Caption: five etiological test groups, 357 of which were uniquely identified after overlapping (Supplemental file **4**)  Supplementary Information 4
Genes (26): CHI3L1, HSP90B1, IFI27, IFI44, IFI6, IFIT5, IFITM3, IGLL1, ILF2, ISG15, JCHAIN, MT-ATP8, MT-CYB, MT-ND1, MT-ND2, MT-ND3, MT-ND4L, MT-ND5, MX1, RIGI, SOD2, TAP1, TP53INP1, UBA7, VDAC2, ZNFX1

Column: 41598_2021_2343_MOESM4_ESM.xlsx-Virus-VNSC; 41598_2021_2343_MOESM4_ESM.xlsx-Bacteria-VNSC; 41598_2021_2343_MOESM4_ESM.xlsx-BRSV-VNSC; 41598_2021_2343_MOESM4_ESM.xlsx-IBR-VNSC; 41598_2021_2343_MOESM4_ESM.xlsx-BVDV-VNSC; and 2 more
Caption: five etiological test groups, 357 of which were uniquely identified after overlapping (Supplemental file **4**)  Supplementary Information 4
Genes (6): MT-ATP8, MT-CYB, MT-ND1, MT-ND4L, MT-ND5, TAP1

Column: 41598_2021_2343_MOESM4_ESM.xlsx-Bacteria-PLDA
Caption: five etiological test groups, 357 of which were uniquely identified after overlapping (Supplemental file **4**)  Supplementary Information 4
Genes (256): A2M, ABTB1, ACTA1, ACTC1, ACTN2, ACTN3, ADGRF5, AFF1, AGER, AGR2, AHNAK, AKAP11, ALDOA, ANXA1, ANXA11, AQP1, ARHGAP4, ATP1A2, ATP2A1, ATP2B1, B2M, BHLHA15, BIRC3, BPIFA1, BPIFB1, BPIFB2, C1QA, C1QB, C1QC, C3, C7, CA3, CALR, CAPNS1, CASQ1, CCAR2, CCL21, CCN1, CCNI, CCT6A, CD68, CD74, CD83, CD84, CEBPD, CFD, CHI3L1, CKM, CMYA5, COL12A1, COL1A1, COL3A1, COL4A1, COL6A1, CPSF6, CPT1A, CSF1R, CSN3, CTSD, CXCL8, CYP2B6, CYP4B1, DBNL, DDX17, DES, DMBT1, DPP8, DTX4, EDEM1, EEF1A1, EEF1A2, ELL2, FCMR, FHL1, FLNC, FRYL, FSCN1, FTH1, FZD4, GAPDH, GDA, GIMAP8, GNAS, GPX1, GSPT1, GSTM1, GUCY1A1, H3-3A, HMGB2, HNRNPA1, HNRNPA2B1, HNRNPA3, HNRNPU, HP, HSBP1, HSD17B13, HSP90B1, HSPA1A, HSPA5, HSPA6, IGFBP3, IGLL1, IL7R, IRF4, ITPR3, JCHAIN, JUN, KDM2A, KDR, KLF3, KLHL41, KMT2B, KMT2D, KRT4, LCP1, LCP2, LIFR, LIPF, LMO2, LPP, LTF, LYVE1, MAN2A1, MAPRE2, MARCO, MB, MPEG1, MT-ATP6, MT-ATP8, MT-ND1, MT-ND4, MT-ND4L, MT-ND5, MT-ND6, MTDH, MUC19, MX1, MX2, MYBPC1, MYH6, MYH7, MYL1, MYL11, MYL12A, MYL2, MYL3, MYOM1, MYOM3, MYOT, MYOZ3, MZB1, NEB, NECAP2, NLRC5, NOTCH1, NRAP, NUFIP2, OTUD4, PABPC1, PCDH17, PDE4DIP, PDIA4, PDK4, PICALM, PIGR, PLN, PLTP, PLXND1, PPP1CB, PRRC2A, PSD4, PSME1, PTBP3, PTP4A2, PTPRC, PTPRJ, PYGM, RASGRP2, REEP3, RIGI, ROCK2, RPA1, RPL12, RPL21, RPL23A, RPL7, RPL9, RPS24, RPS27A, RPS3A, RPS6, RPS7, RPSA, RYR1, S100G, SCD, SDC3, SDS, SELENOP, SERF2, SF3B1, SFTPA1, SFTPB, SFTPC, SFTPD, SIPA1, SLC38A1, SLC39A8, SLK, SLN, SMCHD1, SNX2, SOD2, SPARC, SPTBN1, STAB2, STAT1, SYNM, TAP1, TENT5C, TGFBR3, TIMP3, TLN1, TMT1A, TNC, TNNC1, TNNC2, TNNT3, TNS1, TOP2A, TPD52, TPM2, TPT1, TSC22D3, TTN, TXNDC5, TXNIP, TXNRD1, UPF1, VCP, VDAC1, VDAC2, WARS1, WDFY4, XBP1, XDH, XIRP2, YWHAZ, ZAP70, ZC3H11A, ZC3H14, ZG16B, ZMAT2, ZNF207, ZNF638, ZSWIM8

Column: 41598_2021_2343_MOESM4_ESM.xlsx-Bacteria-PLDA2
Caption: five etiological test groups, 357 of which were uniquely identified after overlapping (Supplemental file **4**)  Supplementary Information 4
Genes (77): ABTB1, ACTA1, ACTC1, ANXA1, ARHGAP4, CD83, CDC37, CKM, CMYA5, CSF1R, CSN3, DBNL, EDEM1, EEF1A1, FCMR, FRYL, FSCN1, GDA, GPX1, GSPT1, HMGB2, HNRNPU, HSBP1, IL7R, JUN, LCP2, LIFR, LIPF, MAN2A1, MAPRE2, MB, MPEG1, MX2, MYBPC1, MYH6, MYH7, MYL1, MYL11, MYL2, MYL3, MYOT, MYOZ3, NECAP2, NOTCH1, NRAP, NUFIP2, OSMR, OTUD4, PLXND1, PSME1, PTBP3, RPL21, RPL23A, RPL9, RPS27A, RPS6, RPS7, SKI, SLC38A1, SMCHD1, TAP1, TNNC1, TNNC2, TNNT3, TOP2A, TPD52, TXNRD1, VCP, VDAC1, VDAC2, WDFY4, XIRP2, ZAP70, ZBTB16, ZG16B, ZMAT2, ZSWIM8

Column: 41598_2021_2343_MOESM4_ESM.xlsx-Bacteria-PAM
Caption: five etiological test groups, 357 of which were uniquely identified after overlapping (Supplemental file **4**)  Supplementary Information 4
Genes (148): A2M, ABTB1, ACO2, ACTA1, ACTC1, AHNAK, AKAP11, ALDOA, ANXA1, ANXA11, AP2B1, ARHGAP4, ATP2B1, BHLHA15, BIRC3, CAPZA2, CCAR2, CCL21, CCNI, CCT6A, CD83, CDC37, CKM, CMTM6, CMYA5, COL12A1, COL1A1, CPSF6, CPT1A, CSF1R, CTNND1, DBNL, DDOST, DES, DPP8, DTX3L, EDEM1, EEF1A1, ELL2, FCMR, FLNA, FLNB, FRMD4B, FRYL, FSCN1, FYCO1, GDA, GPX1, GSPT1, HIF1A, HMGB2, HNRNPA3, HNRNPU, HNRNPUL2, HSBP1, HSP90B1, HSPA5, IL7R, ITPR3, JCHAIN, KARS1, KDM2A, LCP2, LDHB, LIFR, LMO2, LPP, MAN2A1, MAPRE1, MAPRE2, MB, MCM4, MT-ATP8, MT-ND4, MT-ND4L, MT-ND5, MTDH, MX1, MX2, MYH7, MYL1, MYL11, MYL12A, MYL2, MZB1, NECAP2, NLRC5, NOTCH1, NUFIP2, OSMR, OTUD4, PCNA, PDIA4, PDIA6, PDK4, PHC3, PICALM, PLXND1, PPP1CB, PRRC2A, PSD4, PSME1, PTBP3, RASGRP2, REEP3, RIGI, ROCK2, RPA1, RPL21, RPL23A, RPL7, RPS27A, RPS6, RPS7, RRBP1, SIPA1, SKI, SLC38A1, SMCHD1, SOD2, STAB2, STAT1, TAP1, TENT5C, TIMP3, TLN1, TNNC2, TNNT3, TOP2A, TPM2, TPT1, TTN, TXNDC5, USP9X, VCP, VDAC1, VDAC2, WARS1, WDFY4, XBP1, YWHAZ, ZAP70, ZC3H11A, ZC3H14, ZMAT2, ZNF207, ZNF638, ZSWIM8

Column: 41598_2021_2343_MOESM4_ESM.xlsx-BRSV-PLDA
Caption: five etiological test groups, 357 of which were uniquely identified after overlapping (Supplemental file **4**)  Supplementary Information 4
Genes (41): A2M, AOX1, CFD, EMP1, GAPDH, HSP90B1, HSPA1A, IFI27, IFI6, IFIT2, IFITM1, IFITM3, IGLL1, ISG15, JCHAIN, KRT13, KRT4, MT-ATP6, MT-ATP8, MT-CO1, MT-CO2, MT-CO3, MT-CYB, MT-ND1, MT-ND2, MT-ND3, MT-ND4L, MT-ND5, MX1, NUPR1, PLAC8, RPL21, RPS3A, SDS, SELENOP, SFTPC, TAP1, TUBA1B, UBA7, ZG16B, ZNFX1

Column: 41598_2021_2343_MOESM4_ESM.xlsx-BRSV-PLDA2
Caption: five etiological test groups, 357 of which were uniquely identified after overlapping (Supplemental file **4**)  Supplementary Information 4
Genes (31): ABCF1, ALDH3A2, ANXA1, ARL5A, C1S, CASP7, CHI3L1, CLEC4F, DOCK8, GAPDH, IFI27, IFI44, IFI6, IFITM3, IGLL1, ILF2, ISG15, KLHL24, LRRC8B, MT-ND5, MX1, OSBPL8, PTPRJ, RIGI, RPL9, RPS3A, SIGLEC5, TAP1, TUBA1B, UBA7, VDAC2

Column: 41598_2021_2343_MOESM4_ESM.xlsx-BRSV-PAM
Caption: five etiological test groups, 357 of which were uniquely identified after overlapping (Supplemental file **4**)  Supplementary Information 4
Genes (166): A2M, ABCF1, ABR, ADAR, ALDH3A2, ALDOA, ANKRD44, ANXA1, ANXA11, AOX1, ARHGDIB, ARID1B, ARPC1B, BAZ2A, BHLHA15, C1R, C1S, CALR, CAMK2D, CASC3, CASP4, CASP7, CCL19, CCL2, CCNI, CCT5, CCT8, CD14, CD274, CHD3, CHI3L1, CLEC4F, CMTR1, COL1A1, CPSF6, CXCL10, DDOST, DDX39B, DHX58, DOCK8, DTX3L, DYRK1A, EIF2AK2, EIF4A1, EIF5A, FAM111B, FAM168A, FKBP4, GAPDH, GAPVD1, GBP4, GPCPD1, HERC6, HNRNPAB, HSP90AA1, HSP90AB1, HSP90B1, HSPA4, HSPA5, HSPD1, HUWE1, ICAM1, IFI27, IFI44, IFI44L, IFI6, IFIH1, IFIT2, IFIT5, IFITM1, IFITM2, IFITM3, IGLL1, ILF2, ISG15, ITPKB, JAK1, JCHAIN, JMJD1C, KLHL24, LDHA, LGALS3BP, LGALS9, LRRC8B, MANF, MARF1, MT-ATP6, MT-ATP8, MT-CO1, MT-CO2, MT-CO3, MT-CYB, MT-ND1, MT-ND2, MT-ND3, MT-ND4, MT-ND4L, MT-ND5, MX1, MYBBP1A, MZB1, NUPR1, OSBPL8, PAIP2, PARP12, PARP14, PARP9, PDIA3, PDIA4, PDIA6, PIK3CA, PLAC8, PML, PPA1, PPP1CB, PRDX1, PSMA2, PSMB10, PSMB8, PSME2, PTGES3, PTPRJ, RABEP1, RASGRP3, RERE, RFC1, RIGI, RNASE6, RPL11, RPL15, RPL18, RPL26, RPL34, RPL35A, RPS23, RPS26, RPS3A, RPS4X, SEC61A1, SELENOP, SERPINH1, SIGLEC5, SMC5, SOCS3, SOD2, SORL1, STIP1, STMN1, STX7, TAP1, TARS1, TCP1, TENT5C, TGFBR2, TIFA, TIMP1, TMBIM6, TMEM123, TNS3, TP53INP1, TUBA1B, TXNDC5, UBA7, VDAC2, ZBP1, ZNFX1

Column: 41598_2021_2343_MOESM4_ESM.xlsx-IBR-PLDA
Caption: five etiological test groups, 357 of which were uniquely identified after overlapping (Supplemental file **4**)  Supplementary Information 4
Genes (79): A2M, BHLHA15, C1QC, C7, CA3, CCL21, CD74, CFD, CHI3L1, CTSH, CTSS, CYP4B1, EEF1A1, FN1, FTH1, FTL, GAPDH, GPX1, HMGB1, HNRNPU, HP, HSP90B1, HSPA1A, HSPA8, IFI27, IFI6, IFIT2, IFITM1, IFITM3, IGLL1, IL1RN, ISG15, JCHAIN, KRT13, KRT17, KRT4, KRT5, KRT6A, LCP1, LIFR, MPEG1, MT-ATP6, MT-ATP8, MT-CO1, MT-CO2, MT-CO3, MT-CYB, MT-ND1, MT-ND2, MT-ND3, MT-ND4L, MT-ND5, MX1, MZB1, NUPR1, PDIA4, PLAC8, RPL21, RPL4, RPS3A, RPS4X, RPS6, S100A8, S100A9, SELENOP, SF3B1, SFTPA1, SLC25A6, SOD2, TAP1, TIMP3, TLN1, TNS1, TPD52, TXNDC5, TXNIP, UBA7, WARS1, ZNFX1

Column: 41598_2021_2343_MOESM4_ESM.xlsx-IBR-PLDA2
Caption: five etiological test groups, 357 of which were uniquely identified after overlapping (Supplemental file **4**)  Supplementary Information 4
Genes (87): ABCF1, AKAP11, ANXA1, ARID1B, B3GALT5, BHLHA15, C1S, C2, C3, C7, CCDC69, CCT4, CENPF, CHI3L1, CLEC4F, CNTRL, DNM2, EEF1A1, EHD2, FRYL, FSCN1, GAPDH, GPX1, HERC6, HMGB2, HNRNPU, HP, IFI27, IFI44, IFI6, IFITM3, IGLL1, IL1RN, IRF7, ISG15, ITSN2, JCHAIN, KLHL24, KMT2D, KRT6A, KRT7, LCP1, LIFR, LNPEP, LY75, MPEG1, MT-ATP8, MT-ND1, MT-ND4L, MT-ND5, MTAP, MX1, MZB1, NUFIP2, NUPR1, OGN, OTUD4, PITPNB, PRRC2B, RGS5, RIGI, RPL21, RPS3A, RPS7, S100A8, S100A9, SDC1, SDS, SEC61G, SLC25A6, SLC38A1, SOD2, STK26, SUPT5H, TAP1, TMBIM6, TMEM245, TOP2A, TPD52, TXNRD1, UBA7, VCP, VDAC2, ZBTB16, ZC3H14, ZKSCAN8, ZMIZ2

Column: 41598_2021_2343_MOESM4_ESM.xlsx-IBR-PAM
Caption: five etiological test groups, 357 of which were uniquely identified after overlapping (Supplemental file **4**)  Supplementary Information 4
Genes (74): A2M, ACSL5, AKAP11, BHLHA15, C2, C7, CALR, CCL2, CCNI, CCT4, CD14, CHI3L1, CIRBP, CPSF6, CSTB, CTSH, DDOST, EIF4A1, EPSTI1, FTH1, HERC6, HSP90B1, IFI27, IFI44, IFI6, IFIT2, IFIT5, IFITM1, IFITM3, IGLL1, IL1RN, ISG15, JCHAIN, LGALS9, LY75, MANF, MT-ATP6, MT-ATP8, MT-CO1, MT-CO2, MT-CO3, MT-CYB, MT-ND1, MT-ND2, MT-ND3, MT-ND4L, MT-ND5, MX1, MZB1, NUPR1, PDIA4, PLAC8, PPP1R12A, PRRC2B, RAPGEF5, RFC1, RIGI, RPS4X, SEC61A1, SEC61G, SLC25A6, SLC38A1, SOCS3, SOD2, TAP1, TXNDC5, UBA7, VDAC2, VIRMA, XBP1, YWHAZ, ZC3H14, ZMIZ2, ZNFX1

Column: 41598_2021_2343_MOESM4_ESM.xlsx-BVDV-PLDA
Caption: five etiological test groups, 357 of which were uniquely identified after overlapping (Supplemental file **4**)  Supplementary Information 4
Genes (336): A2M, A2ML1, ABCF1, ACAP1, ACTB, ACTR2, ADGRG6, AGER, AGR2, AKAP11, ALDH2, ALDOA, ANKRD11, ANP32B, ANP32E, ANXA1, ANXA2, ANXA8L1, AOX1, ARHGAP4, ARHGEF6, ARID1B, ARL5A, ATP1A1, ATP2B1, BASP1, BAZ2A, BHLHA15, BMPR2, BPIFA1, BPIFB1, BPIFB2, C1S, C3, C4BPA, C7, CA3, CALCRL, CAV1, CAVIN2, CCAR2, CCDC69, CCL21, CCN1, CCN2, CD4, CD46, CD53, CD5L, CD74, CD9, CDC42SE1, CEACAM1, CFD, CFL1, CHD4, CLDN18, CLU, COL12A1, COL3A1, COL6A3, CPSF6, CSF1R, CSN3, CTSC, CTSD, CYP4B1, DBNL, DDOST, DDX1, DDX17, DHX9, DLC1, DMBT1, DNAJB1, DOCK8, DSG3, DSP, DTX1, DUOX2, DUSP1, ECPAS, EDEM3, EEF1A1, EHF, EIF3E, EIF4A1, EIF4B, EIF4G2, ELAPOR1, EMP1, ENTPD4, EPAS1, EPB41L1, EPS15, ERBB3, EVPL, FAM162B, FCAMR, FCER1G, FCGBP, FCMR, FN1, FNDC3B, FOLR3, FSCN1, GABARAPL2, GAPDH, GAS6, GFPT1, GIMAP8, GJA1, GOLM1, GRN, GSPT1, GSTA2, GSTP1, H3-3A, HERPUD1, HMGB1, HMGB2, HMGN1, HNRNPA1, HNRNPA2B1, HNRNPU, HSP90AA1, HSP90B1, HSPA1A, HSPA5, HSPA8, IFNGR1, IGLL1, IKZF3, IL6ST, ILF2, IRAG2, IRF4, ITCH, ITSN2, JCHAIN, JUND, KIF11, KIF15, KLF5, KLHL6, KMT2D, KREMEN1, KRT13, KRT14, KRT17, KRT4, KRT5, KRT7, KRT78, KRT8, LAPTM5, LASP1, LCP1, LDHA, LGALS3, LIFR, LIPF, LMAN1L, LNPEP, LPO, LTF, LUM, LY75, MARCO, MBNL1, MDN1, MSLN, MT-ATP8, MT-CO1, MT-CO2, MT-CO3, MT-CYB, MT-ND1, MT-ND2, MT-ND3, MT-ND4L, MT-ND5, MUC16, MUC19, MYL6, MZB1, NADK, NDC1, NDRG2, NLRC5, NOP56, NPM1, NREP, NUCKS1, ODC1, OGFRL1, OGN, ORM1, OTUD4, PABPC1, PABPN1, PAG1, PAIP2, PARP1, PAX5, PDIA4, PDIA6, PDK4, PERP, PIGR, PKP1, PLA2G2A, PLAT, PLEC, PLEK, PNN, PNP, POU2AF1, PPL, PPP1CB, PRDX1, PRKCB, PRKD3, PRKX, PROM1, PRRC2A, PSME1, PTMA, PTP4A2, PTPRC, PTPRF, QSOX1, RAPGEF5, RASGRP3, RB1CC1, RCSD1, RFC1, RFTN1, RGS13, RGS2, RHOB, RIOK3, RNF10, RPL10, RPL15, RPL21, RPL23, RPL23A, RPL27A, RPL4, RPL5, RPL7, RPS2, RPS27A, RPS4X, RPS6, RPS7, RPS8, S100A12, S100A14, S100A2, S100A8, S100A9, SAT1, SCD, SDC1, SEC61A1, SET, SF3B3, SFN, SFTPC, SIPA1, SLC25A6, SLC31A1, SLC38A1, SLC60A1, SLC7A1, SLK, SMARCA5, SMCHD1, SNX2, SOD2, SORL1, SPARC, SPEN, SPINT2, SPTBN1, SSH2, STAT3, STMN1, SULT1C4, SWAP70, TAP1, TAPBP, TCAF1, TCEA1, TENT5C, TFF2, TFF3, TIMP3, TLN1, TMEM100, TMEM131L, TMEM245, TMPRSS11D, TMSB10, TMSB4X, TNC, TNRC6A, TNS1, TPM4, TRA2B, TRAF3IP3, TRIM29, TSC1, TSC22D3, TSPAN1, TXNDC5, TXNIP, UBB, UPF1, VCAM1, VCP, VDAC2, VMO1, VNN1, WDFY4, WFDC2, XBP1, XDH, ZAP70, ZC3H14, ZG16B, ZKSCAN8, ZMAT2, ZSWIM8

Column: 41598_2021_2343_MOESM4_ESM.xlsx-BVDV-PLDA2
Caption: five etiological test groups, 357 of which were uniquely identified after overlapping (Supplemental file **4**)  Supplementary Information 4
Genes (52): ABCF1, AGR2, AKAP11, ARL5A, BPIFB1, BPIFB2, C1S, C3, CCDC69, CSF1R, DOCK8, DSG3, DUOX2, EEF1A1, EVPL, FCMR, FSCN1, GABARAPL2, GAPDH, GSPT1, HMGB2, HNRNPA1, HNRNPU, IGLL1, ILF2, JCHAIN, KRT13, KRT17, KRT4, KRT5, LIPF, LPO, LTF, NDC1, ORM1, OTUD4, PIGR, PSME1, RPL23A, RPS6, RPS7, SDC1, SLC38A1, SMCHD1, TAP1, UPF1, VCP, VDAC2, VNN1, ZG16B, ZMAT2, ZSWIM8

Column: 41598_2021_2343_MOESM4_ESM.xlsx-BVDV-PAM
Caption: five etiological test groups, 357 of which were uniquely identified after overlapping (Supplemental file **4**)  Supplementary Information 4
Genes (54): ABCF1, AKAP11, ANKRD11, ARL5A, ATP2B1, BHLHA15, C3, CCDC69, CD53, CDC42SE1, CSF1R, DDOST, DHX9, DOCK8, EEF1A1, EPS15, GABARAPL2, H3-3A, HNRNPA1, HNRNPA2B1, HNRNPU, HSP90B1, IFNGR1, IGLL1, ILF2, JCHAIN, LIPF, LPO, MT-ATP8, MT-ND5, MZB1, NDC1, OTUD4, PDIA4, PIGR, PLEK, PPP1CB, PRKX, RAPGEF5, RGS13, RPS7, SAT1, SEC61A1, SF3B3, SLC38A1, SMCHD1, TAP1, TENT5C, TLN1, UPF1, VDAC2, XBP1, ZG16B, ZSWIM8

Column: 41598_2021_2343_MOESM4_ESM.xlsx-M_bovis-PLDA
Caption: five etiological test groups, 357 of which were uniquely identified after overlapping (Supplemental file **4**)  Supplementary Information 4
Genes (392): ABCA3, ABHD2, ABTB1, ACE, ACTA1, ACTA2, ACTC1, ACTN2, ACTN4, ACTR3, ADAR, ADGRE5, ADGRG6, AFF1, AGER, AHCY, AHNAK, ALDH1A1, ALDH2, ALDOA, ANKS1A, ANXA1, ANXA5, AOC3, AOX1, APLP2, APP, AQP5, ARHGAP4, ARHGEF1, ARL5A, ATP1A2, ATP2A1, ATP2B1, ATP2C1, ATP5F1A, B2M, BCAM, BMP3, BPIFA1, C1QA, C1QB, C5, CA3, CALCRL, CALD1, CALM1, CAND1, CAPNS1, CASQ1, CAST, CAV1, CAVIN1, CAVIN2, CBX5, CCAR2, CCDC69, CCL21, CCL5, CCN1, CCN2, CCNI, CCNL1, CD151, CD163, CD36, CD53, CD59, CD5L, CD63, CD74, CDC37, CDH5, CEACAM1, CENPF, CERS2, CES1, CFD, CFP, CKM, CLEC14A, CLEC1A, CLIC1, CLIC5, CMYA5, CNN3, CNTRL, COL12A1, COL1A1, COL4A1, COL4A2, COL6A3, CORO1A, CPT1A, CRIP2, CRISPLD2, CRYAB, CSE1L, CSF1R, CTNND1, CTSB, CXCL13, CXCL17, CYB5A, CYBRD1, CYFIP1, CYP2B6, CYP4B1, DBNL, DES, DHRS3, DMBT1, DNAJB1, DNM2, DOCK2, DSTN, DUSP1, EDEM1, EEF1A1, EEF1A2, EHD3, ELN, ENG, ENPP4, EPHX1, ERBB2, ERBB3, ETS1, FAM107A, FAM107B, FAM162B, FARP1, FCGR3A, FCMR, FHL1, FLNA, FLNC, FN1, FOS, FRMD4B, FSCN1, FTH1, FTL, FUS, FZD4, GABARAP, GABARAPL2, GAPDH, GDA, GNAS, GOLGA4, GOLGB1, GPX1, GSN, GSPT1, GSTM1, GSTM2, GSTT2, HEG1, HIF1A, HIP1, HMGB2, HNRNPF, HNRNPU, HOPX, HS6ST1, HSD17B13, HSP90B1, HSPA1A, IFI27, IFITM3, IFNGR1, IGF2, IGLL1, IKZF1, IL7R, IPO7, IREB2, ITGB1, ITM2B, ITPR3, ITSN2, JAK1, JCHAIN, KANK3, KCTD12, KDM2A, KDR, KIF13A, KLF3, KLF6, KLHL41, KMT2D, KRT14, KRT17, KRT5, KRT6A, LAMA5, LAMC1, LCP1, LCP2, LDHA, LDHB, LIFR, LNPEP, LPP, LSP1, LYVE1, MAP4K1, MAPRE1, MAPRE2, MARCO, MB, MCM7, MGAT5, MMP2, MPEG1, MRC1, MRC2, MT-ATP6, MT-ATP8, MT-CO3, MT-CYB, MT-ND1, MT-ND2, MT-ND3, MT-ND4, MT-ND4L, MT-ND5, MT-ND6, MTDH, MYADM, MYBPC1, MYH6, MYH7, MYL1, MYL11, MYL12A, MYL2, MYL3, MYL6, MYOM1, MYOM3, MYOT, MYOZ3, MYZAP, NAA15, NAIP, NDNF, NEB, NECAP2, NIBAN2, NNT, NOP56, NOTCH1, NPC2, NPM1, NRAP, NUFIP2, NUPR1, OGN, PARP1, PCNA, PDE4DIP, PDE5A, PDGFB, PDIA4, PDK4, PDLIM3, PEAR1, PECAM1, PER1, PFN1, PGM2, PGRMC1, PICALM, PLCG2, PLK2, PLN, PLPP3, PLXND1, PNP, POU2AF1, PPIA, PRDX1, PRDX6, PRRC2A, PSAT1, PSME1, PTGR1, PTP4A2, PTPRB, PTPRC, PTPRG, PTPRJ, PYGM, RAMP2, RAMP3, RANBP2, RASGRP2, RB1CC1, RBMS2, RGS2, RGS5, RHOB, RNF144B, RPL10A, RPL21, RPL23A, RPL35A, RPL9, RPLP0, RPS2, RPS27A, RPS3A, RPS6, RPS7, RPSA, RYR1, SACM1L, SCARB2, SCD, SCGB1A1, SDC3, SEC14L3, SELENBP1, SELENOP, SETD2, SETX, SFTPB, SFTPD, SIPA1, SLC34A2, SLN, SMARCA4, SMC2, SNRNP200, SORL1, SPARC, SPARCL1, SPTBN1, STAB2, STAT3, SULT1A1, SUPT16H, SUSD2, TAGLN, TAP1, TCAF1, TCF21, TCN1, TGFBR3, TIMP2, TIMP3, TJP1, TLK1, TLN1, TMEM100, TMSB10, TMSB4X, TMT1A, TNC, TNNC1, TNNC2, TNNT3, TNS1, TNS2, TNS3, TOP2A, TPD52, TPM2, TPPP3, TPT1, TSC22D3, TTN, TUBB, TXNIP, UBB, UCP3, VCP, VIM, WARS1, WDFY4, WHR1, XIRP2, YWHAQ, ZAP70, ZBTB16, ZC3H11A, ZC3H14, ZNF207, ZZEF1

Column: 41598_2021_2343_MOESM4_ESM.xlsx-M_bovis-PLDA2
Caption: five etiological test groups, 357 of which were uniquely identified after overlapping (Supplemental file **4**)  Supplementary Information 4
Genes (70): ACTA1, ACTC1, AGER, ANXA1, ARHGAP4, ARHGAP5, ARL5A, CCDC69, CDC37, CKM, CMYA5, CSF1R, CYFIP1, CYP2B6, CYP4B1, EEF1A1, EHD2, ERBB2, FARP1, FCMR, FSCN1, GABARAPL2, GAPDH, GDA, GSPT1, HMGB2, HNRNPU, HPGD, HSD17B13, KRT6A, LIFR, MAPRE2, MB, MRC2, MYBPC1, MYH6, MYH7, MYL1, MYL11, MYL2, MYL3, MYOT, NAIP, NEBL, NOP56, NOTCH1, NRAP, PLCG2, PLXND1, PSME1, PTPRB, RPL21, RPL23A, RPS6, RPS7, SFTPB, TAP1, TCAF1, TEK, TNNC1, TNNC2, TNNT3, TNS1, TNS3, TOP2A, VCP, WDFY4, XIRP2, YWHAQ, ZBTB16

Column: 41598_2021_2343_MOESM4_ESM.xlsx-M_bovis-PAM
Caption: five etiological test groups, 357 of which were uniquely identified after overlapping (Supplemental file **4**)  Supplementary Information 4
Genes (42): ACTA1, AHNAK, ANXA1, ARL5A, CCDC69, CDC37, CMYA5, CYFIP1, ETS1, FLNA, GAPDH, GDA, HNRNPU, HSP90B1, JCHAIN, KDM2A, LIFR, LPP, MAPRE2, MB, MT-ATP8, MT-ND4L, MT-ND5, MTDH, NECAP2, PDIA4, PTP4A2, RPL21, RPS7, SIPA1, SPTBN1, TAP1, TCAF1, TGFBR3, TIMP3, TNS3, TOP2A, TUBB, TXNIP, WDFY4, ZBTB16, ZC3H14

Column: 41598_2021_2343_MOESM4_ESM.xlsx-M_haemolytica-PLDA
Caption: five etiological test groups, 357 of which were uniquely identified after overlapping (Supplemental file **4**)  Supplementary Information 4
Genes (199): A2M, ABTB1, ACTA1, ACTC1, ACTN2, ADGRF5, ADGRG6, AGER, ALDOA, ANG, ANXA1, ANXA11, APP, AQP1, ARHGAP4, ARPC1B, ATP2A1, ATP2B1, BHLHA15, BPIFB1, BPIFB2, C1QA, C1QB, C1QC, C1S, C3, C7, CA3, CALR, CASQ1, CCAR2, CCL2, CCL21, CCR1, CD83, CEBPD, CFB, CFD, CHI3L1, CKAP4, CKM, CMYA5, COL1A1, COL3A1, COL4A1, COL6A1, CPSF6, CRELD2, CSF1, CSF1R, CSTB, CTSD, CXCL5, CXCL8, CYP2B6, CYP4B1, DBNL, DDX17, DES, DICER1, DOCK8, EEF1A1, EEF1A2, EIF2AK2, EIF4A1, ELL2, EREG, FCMR, FRYL, FSCN1, FTH1, GNAS, GPX1, HMGB2, HNRNPA1, HNRNPA2B1, HNRNPU, HSD17B13, HSP90AA1, HSP90B1, HSPA1A, HSPA5, HSPA6, HSPA8, IFI27, IFI6, IFIT3, IGFBP3, IGLL1, IL1RN, IL6ST, IRF4, ISG15, JCHAIN, JUN, KLHL41, KRT7, LCP2, LIFR, MAN2A1, MANF, MARCO, MB, MPEG1, MT-ATP6, MT-ATP8, MT-CO3, MT-CYB, MT-ND1, MT-ND2, MT-ND3, MT-ND4, MT-ND4L, MT-ND5, MT-ND6, MTDH, MX2, MYBPC1, MYH6, MYH7, MYL1, MYL11, MYL12A, MYL2, MYL3, MYOM3, MYOT, MZB1, NLRC5, NRAP, NUFIP2, NUPR1, PDIA4, PDIA6, PDK4, PLTP, PLXND1, PPP1CB, PRDX6, PRRC2A, PSME1, PTBP3, PTP4A2, PTPRJ, PYGM, REEP3, RESF1, RPA1, RPL21, RPL23A, RPLP0, RPS24, RPS27A, RPS3A, RPS6, RPS7, RYR1, S100A2, S100G, SDC3, SDS, SEC61A1, SERF2, SFTPA1, SFTPC, SFTPD, SLC25A6, SLC38A1, SMCHD1, SOCS3, SOD2, SPTBN1, STAT1, TAP1, TENT5C, TIMP1, TIMP3, TLN1, TNC, TNNC1, TNNC2, TNNT3, TNS1, TOP2A, TPD52, TPM2, TPT1, TTN, TTYH3, TUBA1B, TXNDC5, TXNIP, VCP, VDAC2, WDFY4, XBP1, XDH, ZAP70, ZSWIM8

Column: 41598_2021_2343_MOESM4_ESM.xlsx-M_haemolytica-PLDA2
Caption: five etiological test groups, 357 of which were uniquely identified after overlapping (Supplemental file **4**)  Supplementary Information 4
Genes (40): ACTA1, ANXA1, C1S, C3, C7, CCDC69, CD83, CSF1R, DOCK8, EEF1A1, EIF2AK2, FCMR, FRYL, FSCN1, HERC6, HMGB2, HNRNPU, JUN, LCP2, LIFR, MAN2A1, MPEG1, MX2, NDC1, OTUD4, PSME1, PTBP3, REEP3, RPL21, RPL23A, RPS6, RPS7, SLC38A1, TAP1, TOP2A, TTYH3, TXNRD1, VCP, VDAC2, ZSWIM8

Column: 41598_2021_2343_MOESM4_ESM.xlsx-M_haemolytica-PAM
Caption: five etiological test groups, 357 of which were uniquely identified after overlapping (Supplemental file **4**)  Supplementary Information 4
Genes (75): ALDOA, ANXA1, ANXA11, ARPC1B, ATP2B1, BHLHA15, C1QC, C3, C7, CALR, CCDC69, CD83, CFB, CHI3L1, CKAP4, CRELD2, CSF1R, CTSD, DDOST, DOCK8, DTX3L, EEF1A1, EIF2AK2, EIF4A1, ELL2, FNBP4, FRYL, GPX1, HERC6, HMGB2, HNRNPU, HSP90B1, HSPA5, HSPA6, JCHAIN, LCP2, LIFR, MAN2A1, MANF, MT-ATP8, MT-ND4L, MT-ND5, MTDH, MX2, MZB1, NECAP2, NLRC5, NUFIP2, PACSIN2, PDIA4, PPP1CB, PPP1R12A, PTBP3, RC3H2, REEP3, RPA1, RPL21, RPS6, RPS7, SEC61A1, SLC38A1, SMCHD1, SOD2, TAP1, TCAF1, TENT5C, TLN1, TOP2A, TTYH3, TXNDC5, VCP, VDAC1, XBP1, ZC3H14, ZSWIM8
